Paper: PMC10320481
Gene lists read by software from the paper's tables and supplementary files (Rummagene). Names were converted to human gene symbols, whatever the organism studied; row order is not kept.

Column: mct-22-0224_supplementary_table_s1_suppst1.pdf-0-Cell_Survival_Viability_Genes
Caption: Differentially expressed cell survival and viability genes in renal angiomyolipomas (AMLs)  Click here for additional data file
Genes (20): BBC3, CLEC11A, CTF1, FLI1, FN1, GAS6, IL2RG, INPP5D, ITGAM, MMP13, MXD3, MYC, NPC1, PCDHGA11, PTK2B, PTP4A3, SSPN, STAT5A, TNFRSF13C, WNT5A
